Paper: PMC12342826
Gene lists read by software from the paper's tables and supplementary files (Rummagene). Names were converted to human gene symbols, whatever the organism studied; row order is not kept.

Column: elife-102447-supp7.xlsx-Supplementary_File_7-Unnamed_1
Genes (66): ADARB1 AFF3 AP4M1 ATE1 BEND6 C11orf58 CADPS2 CAMK4 CCDC190 CENPW CHD2 COG6 CSMD1 DBNDD1 DET1 DLG2 DLK1 DPYD EEFSEC EFL1 FAM120B GPD2 IGF1R JHY KDM4B KDM4C KLF12 KLHL3 LEPR LRP1B MAPK1 MAPK3 MC3R MTIF3 NLRC3 NOL4 NOL4L PDE4D PRKAG2 PRKD1 PRPF40A PTGR1 PTH2R PTPRN2 REXO1 RPS6KC1 RXRG SATB1 SEC16B SORCS3 SPAG16 SREK1IP1 SSBP3 STXBP4 SYT14 TBCA TRA2B TRIM41 UNC13C UNC79 USP10 USP49 VAX1 WDR25 WSCD2 ZFHX4

Column: elife-102447-supp9.xlsx-Supplementary_File_9-Supplementary_File_9_FDA-approved_drugs_against_targets_identified_post-MR_analysis
Genes (9): AKT1 DPYD HTR4 KCNK9 MC3R PRKAG2 RXRG SCN2A TACR3
